Source: Rummagene, which extracts columns of genes from supplementary tables. Genes are given as human symbols even where the study used another organism, and not in the table's order.

Genes (6): ADAMTS5, GAPDH, GPX4, MMP13, SLC3A2, SLC7A11
Column: 11658_2025_802_MOESM3_ESM.docx-0-Gene

Paper: PMC12570552
